Paper: PMC5354849
Source: Rummagene, which extracts columns of genes from supplementary tables. Genes are given as human symbols even where the study used another organism, and not in the table's order.

Column: oncotarget-08-4501.nxml--Gene
Caption: upregulated in several kinds of head and neck cancers compared with normal tissues (Table **11**)  Analyses of PMSAs in head and neck cancerPSMA1PSMA2PSMA3PSMA4PSMA5PSMA6PSMA7
Genes (7): PSMA3 PSMA5 PSMA4 PSMA1 PSMA7 PSMA6 PSMA2
